Source: Rummagene, which extracts columns of genes from supplementary tables. Genes are given as human symbols even where the study used another organism, and not in the table's order.

Genes (7): CHEK2 EXO1 HORMAD1 MRE11 RAD50 RAD51 SPO11
Column: ACEL-21-e13716-s005.xlsx-S2-Unnamed_2
Caption: one trial and 13 were short‐lived in at least two trials (Figure 1a,b, Table **S1**)  Table S1  Click here for additional data file

Genes (1777): AADAC AADACL2 AADACL3 AADACL4 AAR2 ABCC1 ABCC10 ABCC11 ABCC12 ABCC2 ABCC3 ABCC4 ABCC5 ABCC6 ABCC8 ABCC9 ABCF3 ABCG1 ABCG2 ABCG4 ABCG8 ABHD16A ABHD16B ABHD17A ABHD17B ABHD17C ABHD4 ABHD5 ABI1 ABI2 ABI3 ACP2 ACP3 ACP4 ACSL1 ACSL3 ACSL4 ACSL5 ACSL6 ACSS1 ACSS2 ACSS3 ACTL6A ACTL6B ADAD1 ADAD2 ADAR ADARB1 ADARB2 ADAT3 ADCK1 ADCK5 ADGRD1 ADGRD2 ADGRE1 ADGRE2 ADGRE3 ADGRE5 ADGRG1 ADGRG2 ADGRG3 ADGRG4 ADGRG5 ADGRG6 ADGRL1 ADGRL2 ADGRL3 ADGRL4 ADIPOQ ADO AFG2A AFG2B AK6 AKAP17A AKR1A1 AKR1B1 AKR1B10 AKR1D1 AKT1 AKT2 AKT3 ALG1 ALG10 ALG10B ALG11 ALG12 ALG1L2 ALG9 ANAPC10 ANAPC2 ANAPC5 ANAPC7 ANKDD1A ANKDD1B ANKMY2 ANKRD13C ANKRD27 ANP32A ANP32B ANP32D ANP32E AP1M1 AP1M2 APEX1 APEX2 ARHGAP1 ARHGAP17 ARHGAP4 ARHGAP44 ARHGAP8 ARIH1 ARIH2 ARL14EPL ARMC1 ASF1A ASF1B ASIC1 ASIC2 ASTL ATAD2 ATAD2B ATE1 ATG12 ATG7 ATP5F1A ATP5PB ATPAF2 ATXN3 ATXN3L AURKA AURKB AURKC AWAT1 AWAT2 B3GALNT2 B3GALT6 B3GAT1 B3GAT2 B3GAT3 B4GALT5 BARD1 BBS1 BCL2L1 BCOR BCORL1 BEST1 BEST2 BEST3 BEST4 BIRC5 BLM BLOC1S2 BMI1 BORCS5 BORCS6 BRD2 BRD3 BRD4 BRDT BRF1 BRIP1 BTBD19 BTBD9 BUB1 BUB1B BUD23 BUD31 BYSL C1D C1QBP C1QTNF2 C1QTNF7 C1QTNF9 C1QTNF9B C1orf50 C7orf25 C9orf72 CAB39 CAB39L CAMKMT CAP1 CAP2 CASP1 CASP14 CASP2 CASP3 CASP4 CASP5 CASP7 CASP8 CASP9 CBR4 CCDC136 CCDC25 CCDC85A CCDC85B CCDC85C CCDC93 CCNA1 CCNA2 CCNB1 CCNB2 CCNB3 CCNC CCNE1 CCNE2 CCNK CCNL1 CCNL2 CCNQ CCNT1 CCNT2 CCT3 CCT6A CCT6B CDC16 CDC20 CDC20B CDC23 CDC25A CDC25B CDC25C CDC27 CDC40 CDC45 CDC5L CDC6 CDK1 CDK16 CDK17 CDK18 CDK2 CDK4 CDK5 CDK5RAP1 CDK6 CDKAL1 CDKN1B CDX1 CDX2 CDX4 CEBPD CEBPE CENPA CEP350 CEP97 CERT1 CHADL CHAF1B CHEK1 CHEK2 CHPF CHPF2 CIRBP CISD3 CKB CKM CKMT1A CKMT1B CKMT2 CLEC2L CLEC3A CLEC3B CLMN CLP1 CLPTM1 CLPTM1L CLSPN CLYBL CMTR2 CNOT2 CNOT6 CNOT6L CNOT9 CNPPD1 CNTD1 COL6A1 COLQ COPS5 COX11 COX15 CPEB1 CPEB2 CPEB3 CPEB4 CPSF4 CPSF4L CPTP CRABP1 CRABP2 CRBN CRK CRKL CRNKL1 CRYAA CRYAB CSTF1 CTNNB1 CTNNBL1 CTNS CTTNBP2 CTTNBP2NL CTU1 CUL4A CUL4B CUL5 CWF19L1 CXXC1 CYP24A1 CYP27A1 CYP27C1 CYP2A13 CYP2A6 CYP2A7 CYP2B6 CYP2C18 CYP2C19 CYP2C8 CYP2C9 CYP2D6 CYP2E1 CYP2F1 CYP2J2 CYP2R1 CYP2S1 CYP2U1 CYP2W1 CYP3A4 CYP3A43 CYP3A5 CYP3A7 CYP3A7-CYP3A51P CYP4A11 CYP4A22 CYP4B1 CYP4F11 CYP4F12 CYP4F2 CYP4F22 CYP4F3 CYP4F8 CYP4V2 CYP4X1 CYP4Z1 CYTIP DAB1 DAB2 DAP3 DBH DCAF13 DCLRE1A DCLRE1B DCP1A DCP1B DCST2 DCTN4 DDC DDI1 DDI2 DDX1 DDX10 DDX39A DDX39B DDX4 DDX43 DDX47 DDX51 DDX53 DDX6 DEF8 DESI2 DGAT2 DGAT2L6 DHH DHPS DHRS12 DIMT1 DIXDC1 DKC1 DMAP1 DNA2 DNAJC14 DNAJC9 DNM1 DNM1L DNM2 DNM3 DONSON DOT1L DPF1 DPF2 DPF3 DPH2 DPH6 DPP3 DR1 DROSHA DSCC1 DSP DST DTL DTWD1 DUS4L DUSP11 DUSP6 DUSP7 DUSP9 DUT DVL1 DVL2 DVL3 E4F1 EAPP ECHDC3 ECT2 EED EFR3A EFR3B EGF EID3 EIF1AD EIF2B1 EIF2B4 EIF2D EIF2S1 EIF3C EIF3CL EIF3G EIF3H EIF3K EIF3M EIF4A1 EIF4A2 EIF4E EIF4E1B EIF5A EIF5A2 EIF5AL1 EIPR1 ELP2 ELP3 ELP4 EMC8 EMC9 ENOPH1 EOMES EPPK1 ERAL1 ERCC4 ERI3 ERN1 ERN2 ESS2 ETF1 EVPL EVPLL EXD3 EXO1 EXOC7 EXOSC2 EXOSC4 EXOSC6 EXOSC8 EXOSC9 EXT1 EXT2 EXTL1 EZH1 EZH2 FABP12 FABP3 FABP4 FABP5 FABP7 FABP9 FAM91A1 FAN1 FANCD2 FARSA FARSB FBXO45 FBXW9 FDPS FEN1 FER FERRY3 FES FEV FEZ1 FEZ2 FICD FIGNL1 FILIP1 FILIP1L FIP1L1 FIZ1 FLI1 FLVCR1 FLVCR2 FOXRED1 FRA10AC1 FRG1 FRMPD2 FRS2 FRS3 FUBP1 FUBP3 FZR1 G3BP1 G3BP2 GAPDH GAPDHS GARS1 GAS2L1 GAS2L2 GBE1 GEMIN2 GEN1 GET4 GFPT1 GFPT2 GINS2 GINS3 GLCE GLI4 GLRX3 GLTPD2 GLUL GMEB1 GMEB2 GNAI1 GNAI2 GNAI3 GNAO1 GNAT1 GNAT2 GNAT3 GNAZ GNPNAT1 GOT1 GOT2 GPAA1 GPALPP1 GPAM GPAT2 GPHRA GPHRB GPN1 GPN2 GPN3 GPR139 GPR142 GPS1 GSKIP GSPT1 GSPT2 GSTO1 GSTO2 GTF2A1 GTF2A1L GTF2A2 GTF2B GTF2F2 GTF2H2 GTF2H2C GTF3C5 GTPBP6 GYG1 GYG2 GYS1 GYS2 H1-0 H1-1 H1-2 H1-3 H1-4 H1-5 H1-6 H2AC1 H2AC11 H2AC12 H2AC13 H2AC14 H2AC15 H2AC16 H2AC17 H2AC20 H2AC21 H2AC25 H2AC4 H2AC6 H2AC7 H2AC8 H2AJ H2AX H2BC1 H2BC10 H2BC11 H2BC12 H2BC12L H2BC13 H2BC14 H2BC15 H2BC17 H2BC18 H2BC21 H2BC26 H2BC3 H2BC4 H2BC5 H2BC6 H2BC7 H2BC8 H2BC9 H2BW1 H2BW2 H3-3A H3-3B H3-4 H3C1 H3C10 H3C11 H3C12 H3C13 H3C14 H3C15 H3C4 H3C6 H3C7 H3C8 H4C1 H4C11 H4C12 H4C13 H4C14 H4C15 H4C16 H4C2 H4C3 H4C4 H4C5 H4C6 H4C7 H4C8 H4C9 HAT1 HBS1L HCCS HDAC1 HDAC2 HDAC3 HDAC8 HDGF HDGFL1 HDGFL2 HDGFL3 HEMK2 HGH1 HINFP HIRA HLTF HNRNPK HNRNPL HNRNPLL HOOK1 HOOK2 HOOK3 HORMAD1 HORMAD2 HSBP1 HSD17B8 HSH2D HSP90AA1 HSP90AB1 HSP90B1 HSPB1 HSPB2 HSPB3 HSPB6 HSPB8 HYCC1 HYCC2 HYLS1 ICMT IFRD1 IFRD2 IGHMBP2 IHH IK ILF2 IMMT INCENP ING1 ING2 ING4 INPP5B INPP5E INPP5F INPP5J INPP5K INTS11 INTS7 IP6K1 IP6K2 IP6K3 IPO13 IWS1 JMJD6 JUP KARS1 KAT5 KAT6A KAT6B KAT7 KAT8 KATNA1 KATNAL1 KBTBD4 KDM1A KHDRBS1 KHDRBS2 KHDRBS3 KHSRP KIF23 KIF4A KIF4B KIFC1 KIFC3 KLC1 KLC2 KLC3 KLC4 KLF1 KLF12 KLF13 KLF16 KLF2 KLF3 KLF4 KLF5 KLF6 KLF7 KLF8 KLF9 KLRB1 KLRF1 KLRF2 KLRG1 KMT5B KMT5C KRR1 KSR1 KSR2 KTI12 L3MBTL1 L3MBTL2 L3MBTL4 LDLRAD3 LDLRAP1 LENG8 LEO1 LIG1 LIG3 LIG4 LIN54 LIN9 LMBRD2 LOC102724334 LOC102724652 LRP1 LRP10 LRP12 LRP1B LRP3 LRPPRC LRR1 LRRC47 LRRC70 LSG1 LSM14A LSM14B LUZP1 MACF1 MAD2L1 MAN1A1 MAN1A2 MAN1B1 MAN1C1 MAP1A MAP1B MAP1S MAP4K1 MAP4K2 MAP4K3 MAP4K5 MAPK1 MAPK3 MAPK7 MAPRE1 MAPRE2 MAPRE3 MARCHF2 MARCHF3 MARCO MAT1A MAT2A MBTD1 MCM3 MCM5 MCM6 MCM7 MCOLN1 MCOLN2 MCOLN3 MCPH1 MCU MCUB MEAK7 MED6 MED7 MELK MEP1A MEP1B METTL1 METTL16 METTL17 MEX3A MEX3B MEX3C MEX3D MGA MIB1 MIB2 MIER1 MIER2 MIER3 MIGA1 MIGA2 MITD1 MLEC MLST8 MMGT1 MOGAT1 MOGAT2 MOGAT3 MON1A MON1B MORC1 MORC2 MORC3 MORC4 MORF4L1 MORF4L2 MOXD1 MPHOSPH8 MPST MRE11 MRPL12 MRPL19 MRPL3 MRPL38 MRPL39 MRPL40 MRPL47 MRPS10 MRPS14 MRPS16 MSH2 MSH6 MTERF3 MTG1 MTO1 MTPAP MTRF1 MTRF1L MTX1 MTX3 MVD NAA10 NAA11 NAA25 NAA35 NADSYN1 NAF1 NAPG NARS1 NARS2 NASP NAT10 NCAPG2 NCBP2 NCBP2L NCEH1 NCLN NCOA5 NCSTN NDC1 NDC80 NDUFAF6 NDUFAF7 NDUFS2 NEMP1 NEMP2 NFYA NFYB NFYC NIFK NIP7 NKAP NKAPL NMNAT1 NMNAT2 NMNAT3 NMT1 NMT2 NOC4L NOL10 NOL9 NOP56 NPHP3 NPLOC4 NPRL2 NPRL3 NSUN2 NSUN5 NUDC NUDCD1 NUDT14 NUDT19 NUDT21 NUF2 NUMB NUMBL NUP133 NUP43 NUP54 NUP85 OCRL OGFOD1 ORC1 ORC2 ORC5 OSGEP OSGEPL1 OSTF1 OTOL1 OTUB1 OTUB2 OTUD5 OTUD6A OTUD6B PA2G4 PAAF1 PAF1 PAK4 PAK5 PANK1 PANK2 PANK3 PANK4 PARG PARN PARP2 PBK PCED1A PCED1B PCGF1 PCGF2 PCGF3 PCGF5 PCGF6 PCID2 PCNA PDE12 PDIA6 PDXP PEX14 PFKFB1 PFKFB2 PFKFB3 PFKFB4 PFN4 PGAM5 PGM3 PGP PHAX PHF14 PI4K2A PI4K2B PIGA PIGB PIGM PIGV PIK3CA PIK3CB PIK3CD PIK3CG PIP4P1 PIP4P2 PIWIL1 PIWIL2 PIWIL3 PIWIL4 PKMYT1 PLAA PLEC PLEKHA3 PLEKHA8 PLG PLK1 PLK2 PLK3 PLRG1 PMM1 PMM2 PMP2 PMPCB PMS1 PMS2 PNLDC1 POGZ POLA2 POLD1 POLD3 POLDIP2 POLH POLK POLR2C POLR2E POLR3C POLR3F POLR3G POLR3GL POP4 PPIE PPIH PPIL2 PPL PPM1E PPM1F PPME1 PPP1R13B PPP1R13L PPP1R8 PPP2R3C PPP2R5A PPP2R5B PPP2R5C PPP2R5D PPP2R5E PPP4C PPP4R2 PPP6C PQBP1 PRCC PRDM11 PRDM5 PRDM7 PRDM9 PRDX1 PRDX2 PRDX3 PRDX4 PRDX6 PREB PRIM1 PRPF19 PRPF38A PRR5-ARHGAP8 PRRC1 PRSS1 PRSS21 PRSS22 PRSS27 PRSS3 PRSS33 PRSS36 PRSS38 PRSS41 PRSS48 PRSS50 PRSS53 PRSS8 PSEN1 PSEN2 PSIP1 PSMA4 PSMA7 PSMA8 PSMB1 PSMB4 PSMC2 PSMC3 PSMC4 PSMC5 PSMC6 PSMD1 PSMD11 PSMD13 PSMD2 PSMD3 PSMD4 PSMD5 PSMD6 PSMD8 PSME3IP1 PTCD3 PTCHD1 PTCHD3 PTCHD4 PTDSS1 PTDSS2 PTPN12 PTPN13 PTPN18 PTPN20 PTPN22 PTPN5 PTPN7 PTPRR PTRH2 PUM1 PUM2 PUS1 PUS3 PUS7 PUS7L PUSL1 PXDNL PXMP2 PYCR3 PYM1 QKI QNG1 QTGAL QTRT1 QTRT2 RAB33A RAB33B RACGAP1 RAD1 RAD17 RAD21 RAD21L1 RAD54B RAD54L RAD9A RAD9B RAE1 RAN RANBP1 RANBP2 RANBP3 RANBP3L RB1 RBAK RBBP4 RBBP5 RBBP7 RBFOX1 RBFOX2 RBFOX3 RBL1 RBL2 RBM10 RBM11 RBM12 RBM12B RBM14 RBM14-RBM4 RBM17 RBM3 RBM4 RBM42 RBM4B RBM5 RBM6 RBM7 RBP1 RBP2 RBP5 RBP7 RBPJ RBPJL RCL1 RCOR1 RCOR2 RCOR3 RECQL RECQL5 REPIN1 REXO5 RFC1 RFC2 RFC3 RFC4 RFC5 RFT1 RGP1 RGPD1 RGPD2 RGPD3 RGPD4 RGPD5 RGPD6 RGPD8 RGS1 RIOK2 RMDN2 RMDN3 RMI1 RNF146 RNF19A RNF19B RNF20 RNF212 RNF212B RNF40 ROGDI RORA RORB RORC RPA1 RPA2 RPAP1 RPF2 RPL11 RPL23A RPL37 RPP30 RPS6KA1 RPS6KA2 RPS6KA3 RPS6KA6 RPS6KB1 RPS6KB2 RPUSD3 RPUSD4 RRAGC RRAGD RRM1 RRM2 RRM2B RUSC1 RUSC2 RUVBL1 RUVBL2 SAC3D1 SACM1L SAP18 SARS1 SARS2 SART3 SDHA SDHAF2 SEH1L SEPTIN1 SEPTIN10 SEPTIN11 SEPTIN14 SEPTIN2 SEPTIN4 SEPTIN5 SEPTIN6 SEPTIN7 SEPTIN8 SERINC1 SERINC2 SERINC3 SERINC4 SERINC5 SET SETDB1 SETDB2 SETMAR SETSIP SF3B3 SFMBT1 SFMBT2 SFN SFSWAP SFTPD SGK1 SGK2 SGK3 SH2D2A SH2D4A SH2D4B SH2D7 SH3BP1 SHH SHLD3 SHQ1 SKIC8 SKP1 SKP2 SLBP SLC16A11 SLC16A12 SLC16A13 SLC16A14 SLC16A4 SLC16A6 SLC16A9 SLC17A1 SLC17A2 SLC17A3 SLC17A4 SLC17A5 SLC17A6 SLC17A7 SLC17A8 SLC25A18 SLC25A22 SLC25A23 SLC25A24 SLC25A25 SLC25A31 SLC25A33 SLC25A36 SLC25A39 SLC25A4 SLC25A40 SLC25A41 SLC25A5 SLC25A6 SLC29A1 SLC29A2 SLC29A3 SLC2A1 SLC2A11 SLC2A14 SLC2A2 SLC2A3 SLC2A4 SLC2A5 SLC2A7 SLC2A9 SLC35D1 SLC35D2 SLC35D3 SLC35F3 SLC35F4 SLC35F5 SLC39A1 SLC39A11 SLC39A2 SLC39A3 SLC39A7 SLC39A9 SLC41A1 SLC41A2 SLC41A3 SLC44A2 SLC44A4 SLC44A5 SLC49A3 SLC49A4 SLC71A1 SLC71A2 SLF1 SLMAP SLX1A SLX1B SMARCAL1 SMARCB1 SMARCD1 SMARCD2 SMARCD3 SMC1B SMC5 SMU1 SMYD1 SMYD2 SMYD3 SNAPC1 SNAPC3 SNIP1 SNRPA SNRPB SNRPB2 SNRPC SNRPD1 SNRPN SNU13 SNX12 SNX18 SNX3 SNX33 SNX9 SORL1 SOX11 SOX12 SOX17 SOX18 SOX4 SOX7 SP2 SP9 SPAG6 SPAST SPOP SPOPL SPPL2A SPPL2B SPPL2C SPRTN SPSB1 SPSB2 SPSB4 SRBD1 SREK1 SRFBP1 SRGAP1 SRGAP2 SRGAP2B SRGAP2C SRGAP3 SRRT SRSF11 SRSF4 SRSF5 SRSF6 SS18 SS18L1 SS18L2 SSR2 SSRP1 SSU72 SSU72L1 SSU72L2 SSU72L3 SSU72L4 SSU72L5 SSU72L6 ST7 ST7L STK36 STRN STRN3 STRN4 STX11 STX18 STX19 STX5 SUCLA2 SUCLG2 SUGT1 SUPV3L1 SYNE1 SYNE2 SYS1 TAF10 TAF5 TAF5L TAF9 TAF9B TAFAZZIN TAMALIN TANGO6 TAOK1 TAOK2 TAOK3 TARBP1 TARDBP TATDN1 TATDN2 TATDN3 TBC1D20 TBC1D5 TBCB TBCK TBP TBPL2 TBR1 TBX19 TBX21 TBX5 TBXAS1 TCEA1 TCEA2 TCEA3 TCEANC TCP1 TDP1 TDP2 TENT2 TESMIN TFAP2A TFAP2B TFAP2C TFAP2D TFAP2E TFB1M TFDP1 TFDP2 TFDP3 TFG TFIP11 THOC3 THUMPD1 TIMM50 TIPIN TLE1 TLE2 TLE3 TLE4 TLE5 TLE6 TLE7 TMED1 TMED5 TMEM144 TMEM201 TMEM209 TMEM39A TMEM39B TMEM53 TMEM98 TMPRSS9 TMX3 TNPO1 TNPO2 TOE1 TOMM20 TOMM20L TOMM40 TOMM40L TOP2A TOP2B TP53BP2 TPP2 TPSAB1 TPSB2 TPSD1 TPSG1 TRAF3IP3 TRAPPC13 TRAPPC3 TRAPPC3L TRIL TRIM71 TRIML1 TRIP13 TRMT11 TRMT112 TRMT6 TRPT1 TRUB1 TSFM TSPAN14 TSPAN17 TSPAN33 TSPAN5 TSPY1 TSPY10 TSPY2 TSPY3 TSPY4 TSPY8 TSPYL1 TSPYL2 TSPYL4 TSPYL5 TSPYL6 TSR1 TST TTC4 TTC5 TTF2 TTLL4 TTLL5 TUBD1 TUBG1 TUBG2 TUT1 TUT4 TUT7 TXNL1 UAP1 UAP1L1 UBA2 UBA3 UBB UBC UBD UBE2I UBR7 UBXN1 UBXN6 UCHL5 UCK1 UCK2 UCKL1 UFD1 UFSP1 UFSP2 UGDH UGP2 UGT1A1 UGT1A10 UGT1A4 UGT1A6 UGT1A7 UGT1A8 UGT1A9 UGT2A1 UGT2A2 UGT2A3 UGT2B10 UGT2B11 UGT2B15 UGT2B17 UGT2B28 UGT2B4 UGT2B7 UGT3A1 UGT3A2 UGT8 UMPS UNG UPRT UQCRC1 UQCRC2 URB1 USP12 USP14 USP29 USP39 USP46 UTP11 UTP15 UTP18 UTP25 VBP1 VCP VMO1 VPS33A VPS33B VPS35L VPS37A VPS37B VPS37C VPS37D VPS51 WAPL WASHC3 WBP11 WDR1 WDR11 WDR18 WDR35 WDR4 WDR45 WDR45B WDR46 WDR48 WDR5 WDR55 WDR5B WDR74 WDR82 WNK1 WNK4 WNT11 WNT9A WNT9B WRAP53 WRN WWOX XKR4 XKR5 XKR6 XKR7 XKR8 XKR9 XPA XPNPEP1 XPNPEP2 YARS2 YBX1 YBX2 YBX3 YIPF3 YWHAB YWHAG YWHAH YWHAQ YWHAZ ZBED1 ZBED4 ZBED6 ZBTB11 ZBTB14 ZBTB7A ZBTB7B ZBTB7C ZC3H4 ZC3H6 ZC3H8 ZC3HC1 ZCCHC4 ZCCHC9 ZDHHC6 ZFP1 ZFP36 ZFP36L1 ZFP36L2 ZFP37 ZFP57 ZFP64 ZMYND11 ZMYND8 ZNF10 ZNF100 ZNF12 ZNF135 ZNF146 ZNF157 ZNF180 ZNF182 ZNF222 ZNF239 ZNF248 ZNF25 ZNF26 ZNF260 ZNF275 ZNF280A ZNF280B ZNF280C ZNF280D ZNF300 ZNF319 ZNF324 ZNF329 ZNF334 ZNF335 ZNF33A ZNF33B ZNF37A ZNF382 ZNF391 ZNF432 ZNF467 ZNF48 ZNF501 ZNF510 ZNF544 ZNF547 ZNF567 ZNF579 ZNF585B ZNF586 ZNF605 ZNF606 ZNF615 ZNF622 ZNF628 ZNF630 ZNF648 ZNF660 ZNF668 ZNF674 ZNF689 ZNF696 ZNF717 ZNF764 ZNF770 ZNF772 ZNF775 ZNF782 ZNF793 ZNHIT1 ZRANB3 ZW10 ZWILCH
Column: ACEL-21-e13716-s005.xlsx-S4D_htp3_DOWN-Unnamed_28
Caption: one trial and 13 were short‐lived in at least two trials (Figure 1a,b, Table **S1**)  Table S1  Click here for additional data file

Genes (1759): AADAC AADACL2 AADACL3 AADACL4 AAR2 ABCC1 ABCC10 ABCC11 ABCC12 ABCC2 ABCC3 ABCC4 ABCC5 ABCC6 ABCC8 ABCC9 ABCF3 ABCG1 ABCG2 ABCG4 ABCG8 ABHD16A ABHD16B ABHD17A ABHD17B ABHD17C ABHD4 ABHD5 ABI1 ABI2 ABI3 ACP2 ACP3 ACP4 ACSL1 ACSL3 ACSL4 ACSL5 ACSL6 ACSS1 ACSS2 ACSS3 ACTL6A ACTL6B ADAD1 ADAD2 ADAR ADARB1 ADARB2 ADAT3 ADCK1 ADCK5 ADGRD1 ADGRD2 ADGRE1 ADGRE2 ADGRE3 ADGRE5 ADGRG1 ADGRG2 ADGRG3 ADGRG4 ADGRG5 ADGRG6 ADGRL1 ADGRL2 ADGRL3 ADGRL4 ADIPOQ ADO AFG2A AFG2B AK6 AKAP17A AKR1A1 AKR1B1 AKR1B10 AKR1D1 AKT1 AKT2 AKT3 ALG1 ALG10 ALG10B ALG11 ALG12 ALG1L2 ALG9 ANAPC10 ANAPC2 ANAPC5 ANAPC7 ANKDD1A ANKDD1B ANKMY2 ANKRD13C ANKRD27 ANP32A ANP32B ANP32D ANP32E AP1M1 AP1M2 APEX1 APEX2 ARHGAP1 ARHGAP17 ARHGAP4 ARHGAP44 ARHGAP8 ARIH1 ARIH2 ARL14EPL ARMC1 ASF1A ASF1B ASIC1 ASIC2 ASTL ATAD2 ATAD2B ATE1 ATG12 ATG7 ATP5F1A ATP5PB ATPAF2 ATXN3 ATXN3L AURKA AURKB AURKC AWAT1 AWAT2 B3GALNT2 B3GALT6 B3GAT1 B3GAT2 B3GAT3 B4GALT5 BARD1 BBS1 BCL2L1 BCOR BCORL1 BEST1 BEST2 BEST3 BEST4 BIRC5 BLM BLOC1S2 BMI1 BORCS5 BORCS6 BRD2 BRD3 BRD4 BRDT BRF1 BRIP1 BTBD19 BTBD9 BUB1 BUB1B BUB1B-PAK6 BUD23 BUD31 BYSL C1D C1QBP C1QTNF2 C1QTNF7 C1QTNF9 C1QTNF9B C1orf50 C7orf25 C9orf72 CAB39 CAB39L CAMKMT CAP1 CAP2 CASP1 CASP12 CASP14 CASP2 CASP3 CASP4 CASP5 CASP7 CASP8 CASP9 CBR4 CCDC136 CCDC25 CCDC85A CCDC85B CCDC85C CCDC93 CCNA1 CCNA2 CCNB1 CCNB2 CCNB3 CCNC CCNE1 CCNE2 CCNK CCNL1 CCNL2 CCNQ CCNT1 CCNT2 CCT3 CCT6A CCT6B CDC16 CDC20 CDC20B CDC23 CDC25A CDC25B CDC25C CDC27 CDC40 CDC45 CDC5L CDC6 CDK1 CDK16 CDK17 CDK18 CDK2 CDK4 CDK5 CDK5RAP1 CDK6 CDKAL1 CDKN1B CDX1 CDX2 CDX4 CEBPD CEBPE CENPA CEP350 CEP97 CERT1 CHADL CHAF1B CHEK1 CHEK2 CHPF CHPF2 CIRBP CISD3 CKB CKM CKMT1A CKMT1B CKMT2 CLEC2L CLEC3A CLEC3B CLMN CLP1 CLPTM1 CLPTM1L CLSPN CLYBL CMTR2 CNOT2 CNOT6 CNOT6L CNOT9 CNPPD1 CNTD1 COL6A1 COLQ COPS5 COX11 COX15 CPEB1 CPEB2 CPEB3 CPEB4 CPSF4 CPSF4L CPTP CRABP1 CRABP2 CRBN CRK CRKL CRNKL1 CRYAA CRYAB CSTF1 CTNNB1 CTNNBL1 CTNS CTTNBP2 CTTNBP2NL CTU1 CUL4A CUL4B CUL5 CWF19L1 CXXC1 CYP24A1 CYP27A1 CYP27C1 CYP2A13 CYP2A6 CYP2A7 CYP2B6 CYP2C18 CYP2C19 CYP2C8 CYP2C9 CYP2D6 CYP2D7 CYP2E1 CYP2F1 CYP2J2 CYP2R1 CYP2S1 CYP2U1 CYP2W1 CYP3A4 CYP3A43 CYP3A5 CYP3A7 CYP3A7-CYP3A51P CYP4A11 CYP4A22 CYP4B1 CYP4F11 CYP4F12 CYP4F2 CYP4F22 CYP4F3 CYP4F8 CYP4V2 CYP4X1 CYP4Z1 CYTIP DAB1 DAB2 DAP3 DBH DCAF13 DCLRE1A DCLRE1B DCP1A DCP1B DCST2 DCTN4 DDC DDI1 DDI2 DDX1 DDX10 DDX39A DDX39B DDX4 DDX43 DDX47 DDX51 DDX53 DDX6 DEF8 DESI2 DGAT2 DGAT2L6 DHH DHPS DHRS12 DIMT1 DIXDC1 DKC1 DMAP1 DNA2 DNAJC14 DNAJC9 DNM1 DNM1L DNM2 DNM3 DONSON DOT1L DPF1 DPF2 DPF3 DPH2 DPH6 DPP3 DR1 DROSHA DSCC1 DSP DST DTL DTWD1 DUS4L DUSP11 DUSP6 DUSP7 DUSP9 DUT DVL1 DVL2 DVL3 E4F1 EAPP ECHDC3 ECT2 EED EFR3A EFR3B EGF EID3 EIF1AD EIF2B1 EIF2B4 EIF2D EIF2S1 EIF3C EIF3CL EIF3G EIF3H EIF3K EIF3M EIF4A1 EIF4A2 EIF4E EIF4E1B EIF5A EIF5A2 EIF5AL1 EIPR1 ELP2 ELP3 ELP4 EMC8 EMC9 ENOPH1 EOMES EPPK1 ERAL1 ERCC4 ERI3 ERN1 ERN2 ESS2 ETF1 EVPL EVPLL EXD3 EXO1 EXOC7 EXOSC2 EXOSC4 EXOSC6 EXOSC8 EXOSC9 EXT1 EXT2 EXTL1 EZH1 EZH2 FABP12 FABP3 FABP4 FABP5 FABP7 FABP9 FAM91A1 FAN1 FANCD2 FARSA FARSB FBXO45 FBXW9 FDPS FEN1 FER FERRY3 FES FEV FEZ1 FEZ2 FICD FIGNL1 FILIP1 FILIP1L FIP1L1 FIZ1 FLI1 FLVCR1 FLVCR2 FOXRED1 FRA10AC1 FRG1 FRMPD2 FRS2 FRS3 FUBP1 FUBP3 FZR1 G3BP1 G3BP2 GAPDH GAPDHS GAS2L1 GAS2L2 GBE1 GEMIN2 GEN1 GET4 GFPT1 GFPT2 GINS2 GINS3 GLCE GLI4 GLRX3 GLTPD2 GLUL GMEB1 GMEB2 GNAI1 GNAI2 GNAI3 GNAO1 GNAT1 GNAT2 GNAT3 GNAZ GNPNAT1 GOT1 GOT2 GPAA1 GPALPP1 GPAM GPAT2 GPHRA GPHRB GPN1 GPN2 GPN3 GPR139 GPR142 GPS1 GSKIP GSPT1 GSPT2 GSTO1 GSTO2 GTF2A1 GTF2A1L GTF2A2 GTF2B GTF2F2 GTF2H2 GTF2H2C GTF2H2C_2 GTF3C5 GTPBP6 GYG1 GYG2 GYS1 GYS2 H1-0 H1-1 H1-2 H1-3 H1-4 H1-5 H1-6 H2AC1 H2AC11 H2AC12 H2AC13 H2AC14 H2AC15 H2AC16 H2AC17 H2AC18 H2AC19 H2AC20 H2AC21 H2AC25 H2AC4 H2AC6 H2AC7 H2AC8 H2AJ H2AX H2BC1 H2BC11 H2BC12 H2BC12L H2BC13 H2BC14 H2BC15 H2BC17 H2BC18 H2BC21 H2BC26 H2BC3 H2BC5 H2BC9 H2BW1 H2BW2 H3-3A H3-3B H3-4 H3-7 H3C1 H3C10 H3C11 H3C12 H3C13 H3C14 H3C15 H3C2 H3C3 H3C4 H3C6 H3C7 H3C8 H4C1 H4C11 H4C12 H4C13 H4C14 H4C15 H4C16 H4C2 H4C3 H4C4 H4C5 H4C6 H4C7 H4C8 H4C9 HAT1 HBS1L HCCS HDAC1 HDAC2 HDAC3 HDAC8 HDGF HDGFL1 HEMK2 HGH1 HINFP HIRA HLTF HNRNPK HNRNPL HNRNPLL HOOK1 HOOK2 HOOK3 HORMAD1 HORMAD2 HSBP1 HSD17B8 HSH2D HSP90AA1 HSP90AB1 HSP90B1 HSPB1 HSPB2 HSPB3 HSPB6 HSPB8 HYCC1 HYCC2 HYLS1 ICMT IFRD1 IFRD2 IGHMBP2 IHH IK ILF2 IMMT INCENP ING1 ING2 ING4 INPP5B INPP5E INPP5F INPP5J INPP5K INTS11 INTS7 IP6K1 IP6K2 IP6K3 IPO13 IWS1 JMJD6 JUP KARS1 KAT5 KAT6A KAT6B KAT7 KAT8 KATNA1 KATNAL1 KBTBD4 KDM1A KHDRBS1 KHDRBS2 KHDRBS3 KHSRP KIF23 KIF4A KIF4B KIFC1 KIFC3 KLC1 KLC2 KLC3 KLC4 KLF1 KLF12 KLF13 KLF16 KLF2 KLF3 KLF4 KLF5 KLF6 KLF7 KLF8 KLF9 KLRB1 KLRF1 KLRF2 KLRG1 KMT5B KMT5C KRR1 KSR1 KSR2 KTI12 L3MBTL1 L3MBTL2 L3MBTL4 LDLRAD3 LDLRAP1 LENG8 LEO1 LIG1 LIG3 LIG4 LIN54 LIN9 LMBRD2 LRP1 LRP10 LRP12 LRP1B LRP3 LRPPRC LRR1 LRRC47 LRRC70 LSG1 LSM14A LSM14B LUZP1 MACF1 MAD2L1 MAN1A1 MAN1A2 MAN1B1 MAN1C1 MAP1A MAP1B MAP1S MAP4K1 MAP4K2 MAP4K3 MAP4K5 MAPK1 MAPK3 MAPK7 MAPRE1 MAPRE2 MAPRE3 MARCO MAT1A MAT2A MBTD1 MCM3 MCM5 MCM6 MCM7 MCOLN1 MCOLN2 MCOLN3 MCPH1 MCU MCUB MEAK7 MED6 MED7 MELK MEP1A MEP1B METTL1 METTL16 METTL17 MEX3A MEX3B MEX3C MEX3D MGA MIB1 MIB2 MIER1 MIER2 MIER3 MIGA1 MIGA2 MITD1 MLEC MLST8 MMGT1 MOGAT1 MOGAT2 MOGAT3 MON1A MON1B MORC1 MORC2 MORC3 MORC4 MORF4L1 MORF4L2 MOXD1 MPHOSPH8 MPST MRE11 MRPL12 MRPL19 MRPL3 MRPL38 MRPL39 MRPL40 MRPL47 MRPS10 MRPS14 MRPS16 MSH2 MSH6 MTERF3 MTG1 MTO1 MTPAP MTRF1 MTRF1L MTX1 MTX3 MVD NAA10 NAA11 NAA25 NAA35 NADSYN1 NAF1 NAPG NARS1 NARS2 NASP NAT10 NCAPG2 NCBP2 NCBP2L NCEH1 NCLN NCOA5 NCSTN NDC1 NDC80 NDUFAF6 NDUFAF7 NDUFS2 NEMP1 NEMP2 NFYA NFYB NFYC NIFK NIP7 NKAP NKAPL NMNAT1 NMNAT2 NMNAT3 NMT1 NMT2 NOC4L NOL10 NOL9 NOP56 NPHP3 NPLOC4 NPRL2 NPRL3 NSUN2 NSUN5 NUDC NUDCD1 NUDT14 NUDT19 NUDT21 NUF2 NUMB NUMBL NUP133 NUP43 NUP54 NUP85 OCRL OGFOD1 ORC1 ORC2 ORC5 OSGEP OSGEPL1 OSTF1 OTOL1 OTUB1 OTUB2 OTUD5 OTUD6A OTUD6B PA2G4 PAAF1 PAF1 PAK4 PAK5 PAK6 PANK1 PANK2 PANK3 PANK4 PARG PARN PARP2 PBK PCED1A PCED1B PCGF1 PCGF2 PCGF3 PCGF5 PCGF6 PCID2 PCNA PDE12 PDIA6 PDXP PEX14 PFKFB1 PFKFB2 PFKFB3 PFKFB4 PFN4 PGAM5 PGM3 PGP PHAX PHF14 PI4K2A PI4K2B PIGA PIGB PIGM PIGV PIK3CA PIK3CB PIK3CD PIK3CG PIP4P1 PIP4P2 PIWIL1 PIWIL2 PIWIL3 PIWIL4 PKMYT1 PLAA PLEC PLEKHA3 PLEKHA8 PLG PLK1 PLK2 PLK3 PLRG1 PMM1 PMM2 PMP2 PMPCB PMS1 PMS2 PNLDC1 POGZ POLA2 POLD1 POLD3 POLDIP2 POLH POLK POLR2C POLR2E POLR3C POLR3F POLR3G POLR3GL POP4 PPIE PPIH PPIL2 PPL PPM1E PPM1F PPME1 PPP1R13B PPP1R13L PPP1R8 PPP2R3C PPP2R5A PPP2R5B PPP2R5C PPP2R5D PPP2R5E PPP4C PPP4R2 PPP6C PQBP1 PRCC PRDM11 PRDM5 PRDM7 PRDM9 PRDX1 PRDX2 PRDX3 PRDX4 PRDX6 PREB PRIM1 PRPF19 PRPF38A PRR5-ARHGAP8 PRRC1 PRSS1 PRSS21 PRSS22 PRSS27 PRSS3 PRSS33 PRSS36 PRSS38 PRSS41 PRSS48 PRSS50 PRSS53 PRSS8 PSEN1 PSEN2 PSIP1 PSMA4 PSMA7 PSMA8 PSMB1 PSMB4 PSMC2 PSMC3 PSMC4 PSMC5 PSMC6 PSMD1 PSMD11 PSMD13 PSMD2 PSMD3 PSMD4 PSMD5 PSMD6 PSMD8 PSME3IP1 PTCD3 PTCHD1 PTCHD3 PTCHD4 PTDSS1 PTDSS2 PTPN12 PTPN13 PTPN18 PTPN20 PTPN22 PTPN5 PTPN7 PTPRR PTRH2 PUM1 PUM2 PUS1 PUS3 PUS7 PUS7L PUSL1 PXDNL PXMP2 PYCR3 PYM1 QKI QNG1 QTGAL QTRT1 QTRT2 RAB33A RAB33B RACGAP1 RAD1 RAD17 RAD21 RAD21L1 RAD54B RAD54L RAD9A RAD9B RAE1 RAN RANBP1 RANBP2 RANBP3 RANBP3L RB1 RBAK RBBP4 RBBP5 RBBP7 RBFOX1 RBFOX2 RBFOX3 RBL1 RBL2 RBM10 RBM11 RBM12 RBM12B RBM14 RBM14-RBM4 RBM17 RBM3 RBM4 RBM42 RBM4B RBM5 RBM6 RBM7 RBP1 RBP2 RBP5 RBP7 RBPJ RBPJL RCL1 RCOR1 RCOR2 RCOR3 RECQL RECQL5 REPIN1 REXO5 RFC1 RFC2 RFC3 RFC4 RFC5 RFT1 RGP1 RGPD1 RGPD2 RGPD3 RGPD4 RGPD5 RGPD6 RGPD8 RGS1 RIOK2 RMDN2 RMDN3 RMI1 RNF146 RNF19A RNF19B RNF20 RNF212 RNF212B RNF40 ROGDI RORA RORB RORC RPA1 RPA2 RPAP1 RPF2 RPL11 RPL23A RPL37 RPP30 RPS6KA1 RPS6KA2 RPS6KA3 RPS6KA6 RPS6KB1 RPS6KB2 RPUSD3 RPUSD4 RRAGC RRAGD RRM1 RRM2 RRM2B RUSC1 RUSC2 RUVBL1 RUVBL2 SAC3D1 SACM1L SAP18 SARS2 SART3 SDHA SDHAF2 SEH1L SERINC1 SERINC2 SERINC3 SERINC4 SERINC5 SET SETDB1 SETDB2 SETMAR SETSIP SF3B3 SFMBT1 SFMBT2 SFN SFSWAP SFTPD SGK1 SGK2 SGK3 SH2D2A SH2D4A SH2D4B SH2D7 SH3BP1 SHH SHQ1 SKIC8 SKP1 SKP2 SLBP SLC16A11 SLC16A12 SLC16A13 SLC16A14 SLC16A4 SLC16A6 SLC16A9 SLC17A1 SLC17A2 SLC17A3 SLC17A4 SLC17A5 SLC17A6 SLC17A7 SLC17A8 SLC25A18 SLC25A22 SLC25A23 SLC25A24 SLC25A25 SLC25A31 SLC25A33 SLC25A36 SLC25A39 SLC25A4 SLC25A40 SLC25A41 SLC25A5 SLC25A6 SLC29A1 SLC29A2 SLC29A3 SLC2A1 SLC2A11 SLC2A14 SLC2A2 SLC2A3 SLC2A4 SLC2A5 SLC2A7 SLC2A9 SLC35D1 SLC35D2 SLC35D3 SLC35F3 SLC35F4 SLC35F5 SLC39A1 SLC39A11 SLC39A2 SLC39A3 SLC39A7 SLC39A9 SLC41A1 SLC41A2 SLC41A3 SLC44A2 SLC44A4 SLC44A5 SLC49A3 SLC49A4 SLC71A1 SLC71A2 SLF1 SLMAP SLX1A SLX1B SMARCAL1 SMARCB1 SMARCD1 SMARCD2 SMARCD3 SMC1B SMC5 SMU1 SMYD1 SMYD2 SMYD3 SNAPC1 SNAPC3 SNIP1 SNRPA SNRPB SNRPB2 SNRPC SNRPD1 SNRPN SNU13 SNX12 SNX18 SNX3 SNX33 SNX9 SORL1 SOX11 SOX12 SOX17 SOX18 SOX4 SOX7 SP2 SP9 SPAG6 SPAST SPOP SPOPL SPPL2A SPPL2B SPPL2C SPRTN SPSB1 SPSB2 SPSB4 SRBD1 SREK1 SRFBP1 SRGAP1 SRGAP2 SRGAP2B SRGAP2C SRGAP3 SRRT SRSF11 SRSF4 SRSF5 SRSF6 SS18 SS18L1 SS18L2 SSR2 SSRP1 SSU72 SSU72L6 ST7 ST7L STK36 STRN STRN3 STRN4 STX11 STX18 STX19 STX5 SUCLA2 SUCLG2 SUGT1 SUPV3L1 SYNE1 SYNE2 SYS1 TAF10 TAF5 TAF5L TAF9 TAF9B TAMALIN TANGO6 TAOK1 TAOK2 TAOK3 TARBP1 TARDBP TATDN1 TATDN2 TATDN3 TBC1D20 TBC1D5 TBCB TBCE TBCK TBP TBPL2 TBR1 TBX19 TBX21 TBX5 TBXAS1 TCEA1 TCEA2 TCEA3 TCEANC TCP1 TDP1 TDP2 TENT2 TESMIN TFAP2A TFAP2B TFAP2C TFAP2D TFAP2E TFB1M TFDP1 TFDP2 TFDP3 TFG TFIP11 THOC3 THUMPD1 TIMM50 TIPIN TLE1 TLE2 TLE3 TLE4 TLE5 TLE6 TMED1 TMED5 TMEM144 TMEM201 TMEM209 TMEM39A TMEM39B TMEM53 TMEM98 TMPRSS9 TMX3 TNPO1 TNPO2 TOE1 TOMM20 TOMM20L TOMM40 TOMM40L TOP2A TOP2B TP53BP2 TPP2 TPSAB1 TPSB2 TPSD1 TPSG1 TRAF3IP3 TRAPPC13 TRAPPC3 TRAPPC3L TRIL TRIM71 TRIML1 TRIP13 TRMT11 TRMT112 TRMT6 TRPT1 TRUB1 TSFM TSPAN14 TSPAN17 TSPAN33 TSPAN5 TSPY1 TSPY10 TSPY2 TSPY3 TSPY4 TSPY8 TSPYL1 TSPYL2 TSPYL4 TSPYL5 TSPYL6 TSR1 TST TTC4 TTC5 TTF2 TTLL4 TTLL5 TUBD1 TUBG1 TUBG2 TUT1 TUT4 TUT7 TXNL1 UAP1 UAP1L1 UBA2 UBA3 UBB UBC UBD UBE2I UBR7 UBXN1 UBXN6 UCHL5 UCK1 UCK2 UCKL1 UFD1 UFSP1 UFSP2 UGDH UGP2 UGT1A1 UGT1A10 UGT1A3 UGT1A4 UGT1A5 UGT1A6 UGT1A7 UGT1A8 UGT1A9 UGT2A1 UGT2A2 UGT2A3 UGT2B10 UGT2B11 UGT2B15 UGT2B17 UGT2B28 UGT2B4 UGT2B7 UGT3A1 UGT3A2 UGT8 UMPS UNG UPRT UQCRC1 UQCRC2 URB1 USP12 USP14 USP29 USP39 USP46 UTP11 UTP15 UTP18 UTP25 VBP1 VCP VMO1 VPS33A VPS33B VPS35L VPS37A VPS37B VPS37C VPS37D VPS51 WAPL WASHC3 WBP11 WDR1 WDR11 WDR18 WDR35 WDR4 WDR45 WDR45B WDR46 WDR48 WDR5 WDR55 WDR5B WDR74 WDR82 WNK1 WNK4 WNT11 WNT9A WNT9B WRAP53 WRN WWOX XKR4 XKR5 XKR6 XKR7 XKR8 XKR9 XPA XPNPEP1 XPNPEP2 YARS2 YBX1 YBX2 YBX3 YIPF3 YWHAB YWHAG YWHAH YWHAQ YWHAZ ZBED1 ZBED4 ZBED6 ZBTB11 ZBTB14 ZBTB7A ZBTB7B ZBTB7C ZC3H4 ZC3H6 ZC3H8 ZC3HC1 ZCCHC4 ZCCHC9 ZDHHC6 ZFP1 ZFP36 ZFP36L1 ZFP36L2 ZFP37 ZFP57 ZFP64 ZMYND11 ZMYND8 ZNF10 ZNF100 ZNF12 ZNF135 ZNF146 ZNF157 ZNF180 ZNF182 ZNF222 ZNF239 ZNF248 ZNF25 ZNF26 ZNF260 ZNF275 ZNF280A ZNF280B ZNF280C ZNF280D ZNF300 ZNF319 ZNF324 ZNF329 ZNF334 ZNF335 ZNF33A ZNF33B ZNF37A ZNF382 ZNF391 ZNF432 ZNF467 ZNF48 ZNF501 ZNF510 ZNF544 ZNF547 ZNF567 ZNF579 ZNF585B ZNF586 ZNF605 ZNF606 ZNF615 ZNF622 ZNF628 ZNF630 ZNF648 ZNF660 ZNF668 ZNF674 ZNF689 ZNF696 ZNF717 ZNF764 ZNF770 ZNF772 ZNF775 ZNF782 ZNF793 ZNHIT1 ZRANB3 ZW10 ZWILCH
Column: ACEL-21-e13716-s005.xlsx-S4D_htp3_DOWN-Unnamed_29
Caption: one trial and 13 were short‐lived in at least two trials (Figure 1a,b, Table **S1**)  Table S1  Click here for additional data file

Paper: PMC9649607 (part 1 of 2)
